Paper: PMC7205746
Source: Rummagene, which extracts columns of genes from supplementary tables. Genes are given as human symbols even where the study used another organism, and not in the table's order.

Column: main.nxml--Unnamed_0
Genes (5): MMP2, MMP3, MMP7, MMP8, MMP9
